Paper: PMC12662473
Source: Rummagene, which extracts columns of genes from supplementary tables. Genes are given as human symbols even where the study used another organism, and not in the table's order.

Column: medi-104-e45935-s001.docx-1-Gene_name
Genes (6): IL2RA, IGF2, CDK2, TYK2, RNLS, TH
